Paper: PMC11800009
Gene lists read by software from the paper's tables and supplementary files (Rummagene). Names were converted to human gene symbols, whatever the organism studied; row order is not kept.

Column: ao4c06496_si_001.xls-Sheet3-gene
Genes (187): ABCC8, ABT1, ACAA1, ACAA2, ACAD9, ACADL, ACADS, ACADSB, ACAT1, ACBD3, ACBD6, ACBD7, ACHE, ACOT7, ACOT8, ACOT9, ACSBG1, ACSBG2, ACSF2, ACSL1, ACSL3, ACSL4, ACSL6, ACSM1, ACSM3, ACSM4, ACSM5, ACSM6, ADA, ADH1B, ADH4, ADPRH, AGPAT1, AGPAT3, AGPAT4, AGPAT5, AKR1B10, ALDH6A1, AMPD1, APTX, BBOX1, BCHE, BCKDHA, BCKDHB, BRD1, BRD3, BRD4, BRD9, CAMP, CASP3, CASP8, CECR2, COLQ, COQ8A, COQ8B, CPT1B, CRABP2, CS, CTSH, CYP3A4, DGAT1, DNAH8, DPF2, DPP4, DPP7, EGF, ENTPD2, EP300, ETFB, ETFDH, FAR2, FASN, FKBP1A, FLAD1, GCDH, GHRL, GLYAT, GLYATL1, GLYATL3, GNPAT, GPAM, GPAT2, GPAT4, GRB2, H2BC11, H2BC12, H2BC13, H2BC15, H2BC17, H2BC18, H2BC21, H2BC4, H2BC5, H2BC6, H2BC7, H2BC8, H2BC9, H3-3A, H3-3B, H3-5, H3C1, H3C10, H3C11, H3C12, H3C13, H3C2, H3C3, H3C6, H3C8, H4C11, H4C12, H4C14, H4C2, H4C3, H4C4, H4C5, H4C8, H4C9, HDAC1, HDAC2, HMGCL, HSD17B6, HSPD1, HSPE1, HTR3A, IL5, JUN, KAT2A, KAT7, KCNJ5, LASP1, LCLAT1, LDLR, LPCAT1, LPCAT4, MAPK1, MAPK3, MAPT, MDH2, MECR, MLLT1, MMP1, MOGAT2, MOGAT3, NENF, NPPA, NUDT19, OARD1, PDE2A, PDE4A, PDSS1, PIGL, PNPLA6, POLG, PON1, PON2, PON3, PPARD, PPARG, PSEN1, PSEN2, PTK2, RARA, RFK, RIPK1, RPS6KA1, SCD, SHC1, SIRT2, SLC22A5, SLC25A32, SLC27A1, SLC27A2, SLC27A3, SLC27A5, SLC52A2, SLC52A3, SLC6A14, SOAT1, TAF1, TAS2R14, TRMO, TRPV1, VDR, VEGFA, XIAP, XRCC5
